Gene lists read by software from the paper's tables and supplementary files (Rummagene). Names were converted to human gene symbols, whatever the organism studied; row order is not kept.

Genes (31): RANBP6, KCTD12, BHLHE40, RECQL, ZDHHC23, CHST11, STRN, GALNT1, SAMD4A, RMND5A, CPNE3, ZNF132, KLHL9, ADAM10, GEMIN6, PREPL, CSDE1, STK26, CACUL1, EDEM3, SIPA1L2, SLC26A2, AGPAT5, YOD1, STAG2, PLXNC1, IL22RA2, HOOK3, SLC5A3, ADSS2, SERPINB7
Column: 12864_2025_11956_MOESM11_ESM.xlsx-Day2-AdultsxCalves-down-List_of_upregulated_and_downregulated_differentially_expressed_genes_conserved_across_adult_elk_and_calves_for_all_timepoints

Genes (236): PSME1, CLYBL, PSME2, SMTNL1, TDRD7, CIB3, TRIM38, ZCCHC2, TRANK1, LYN, RALBP1, RNF114, EMC9, CCRL2, NINJ1, ZNF710, EIF2AK2, STX11, ZNF821, TAP1, CBLN3, ZDHHC3, DEAF1, PLIN2, NCF1, AP1M2, WDR35, FES, PSMB8, ELN, GRN, BID, DCAF11, STAT2, CSF1, CMTR1, NDRG1, CARD6, TSKU, MPP1, ZNF628, STAT1, CNKSR3, MX1, UBE2L6, TST, ARAP1, ADRB3, HSH2D, TIMD4, RNF213, PLEKHG3, IFIT3, IFI6, GRIPAP1, PTMS, HERC5, TRIM56, CFAP410, SLC14A1, PARP12, SPATS2L, PDE3A, PI4KB, DDAH2, BATF2, STOML1, CHMP4A, F11R, RUSC1, ADCY4, GTPBP2, ART1, ZFYVE28, IL1RN, CCDC167, APOBEC3B, RNF31, RHBDF2, TGFB1I1, IFIH1, ZNF282, KHNYN, OPTN, HES4, PML, HLX, CYSTM1, ARHGAP28, PGS1, TGM1, IFI44, LY6E, PRPSAP1, RELB, RIPK3, IFI35, MAD2L2, CEBPZOS, ETV6, TMEM140, ANK3, MOB3C, SDS, VASH1, EHD4, MYL9, IRF9, MOV10, CD274, RBCK1, ZBP1, APLP2, SLC6A9, SP110, INKA1, EHD3, TOR3A, EVI2B, PARP9, HCLS1, TAP2, WARS1, EPSTI1, IDO1, BCL2L14, XAF1, TBC1D10B, APOBR, UBA7, IFI44L, RAB8A, FSTL4, CD101, KAT2A, CAVIN3, XPO6, TRIM25, SNAI1, SYT17, TASL, RBM43, LMNA, LY6G6C, TFE3, DPP3, IRF1, TJP2, SULT6B1, FITM1, ADAR, HSPB6, AQP9, SLC25A38, TRIM21, IL15RA, CGAS, SP140, KCND1, APOBEC3A, ATF3, GADD45B, ATF4, IRF7, RIGI, HERC6, HK3, MXD4, RERE, TCIRG1, RTP4, SERTAD1, KCNK13, RSAD2, G6PC3, TRAFD1, LAP3, SIGLEC1, UBE2F, LGALS9, HEY2, P2RY6, MX2, ZNFX1, ABCD1, AGRN, DTX3L, UNC93B1, DHX58, TENT4B, C2, PLEKHA4, TXNL4B, RIMS1, SERINC2, LY6G6F, CD300LF, SHFL, TMEM119, ARHGAP26, FOXS1, PERM1, TAL1, SEMA4D, NMI, SPATS2, TNFAIP6, CXCL10, LIF, ISG15, CMPK2, USP25, MARCKSL1, TLE4, IRF3, DRAM1, ISG20, CAPNS1, OGFR, UBAP1, IFIT5, RIPOR3, CA4, TMEM229B, PARP10, RNF19B, CLCN4, PTK2B, P2RY13, MAPRE3, NFKBIE, SERPING1, SLCO3A1, CALD1, IFIT2, DAPK2
Column: 12864_2025_11956_MOESM11_ESM.xlsx-Day2-AdultsxCalves-up-List_of_upregulated_and_downregulated_differentially_expressed_genes_conserved_across_adult_elk_and_calves_for_all_timepoints

Genes (157): CRK, MSI2, GOPC, ZNF605, EIF5, CDC73, DDX17, ZNF236, ITPR2, TMOD3, NEK1, DYRK1A, LBR, MTMR12, CDC42, ATP2A2, STRN, PRKCE, TNPO1, NFATC2, BPNT2, INTS2, MYSM1, LYSMD3, CHAMP1, SEC22B, CLK4, SSR1, EPC2, TLNRD1, LEMD3, ZNF655, BLTP1, TANK, MYBL1, ATPSCKMT, GNE, HELQ, KLF7, CSNK1G1, ETS1, ADD3, LRRC8C, KIT, LMBR1, HP1BP3, SPSB1, PCMTD2, AGO2, STARD4, PLAGL1, CAB39, SLC23A2, ZBTB44, PCF11, INO80D, CSNK1A1, EFCAB8, PPM1B, PDCD7, SMAD3, PID1, GFPT1, PIK3C2A, HABP4, MYNN, FOXO1, SLC37A3, PRPF38B, HEG1, YTHDF3, ARL6IP1, MTMR9, DERL1, SMG1, SIRT1, MAPK8, FOXN2, ENPP4, WDR43, CEP85L, RAB44, PEG3, ADAM10, UBE4A, EPDR1, AFF3, RBM39, ARB2A, ADSS2, SFPQ, MARCHF6, PDZD8, ITGA1, TAF1, KBTBD8, ZCCHC3, LRIF1, EDEM3, GNA13, ZBTB18, ZNF24, KBTBD3, AMN1, SARAF, UGCG, SLC39A9, ERRFI1, EIF4G2, NCOA3, NHLRC2, DICER1, APH1B, TP53INP1, CPNE3, USPL1, PRKRIP1, SLC12A2, MSL2, RC3H1, BACH2, PRDM2, CEP162, STK26, RFX7, DSEL, CNNM4, PIK3R1, PPP1R12A, NUFIP2, EIF4A2, ZNF507, CLINT1, TNRC6B, SENP7, CNST, CXCR4, CTSO, TAOK1, DIPK2A, ZNF451, CD46, SBNO1, PAPOLA, DBT, AHR, GPR18, TMED10, ERLIN1, DYNC1LI2, ALG11, YIPF4, H1-6, LRRC57, HLF, PURB, SPATA13
Column: 12864_2025_11956_MOESM11_ESM.xlsx-Day5-AdultsxCalves-down-List_of_upregulated_and_downregulated_differentially_expressed_genes_conserved_across_adult_elk_and_calves_for_all_timepoints

Genes (141): SPHK1, DHX58, ILK, ZNF598, MTURN, EPSTI1, CASP1, ABHD8, MX1, HDAC5, CBLN3, SCAND1, DTNB, ASAP3, NAT9, ARL6IP4, HPS1, TRABD, IER5L, TSPAN4, NRP2, TBC1D2, AGRN, MCEMP1, FKBP6, TGFB1I1, CTNS, MYL9, RPS6KL1, GPR108, PLA2G7, PSMD8, HIP1R, TCIRG1, ENGASE, SLC39A7, NDRG1, NDRG2, PIAS3, PRICKLE3, ZNF862, MEGF11, CTSB, F11R, KPTN, MRPL43, CLYBL, RIPOR3, ARMH3, GIPC1, PGAP2, CTSZ, TARS2, MMP14, SCYL1, TAL1, NUCB2, RAB7B, AP1G2, GALK1, GBA1, PPM1N, ARHGAP22, PSEN2, TMEM179B, SRL, NAGA, G6PC3, ADAMTS2, BPGM, PPM1M, EHD3, IKBKE, MXRA7, DNAH17, DCAF11, HSD3B7, IFI35, AKR1A1, CAVIN3, SPSB3, SEMA4F, HSPB6, HLX, OSBPL7, ATOX1, XPNPEP2, CRY2, CTXN3, DPAGT1, PHF21B, GPR137, HOMEZ, HES4, IRF5, TBC1D10A, IRF9, HDAC11, TST, ITGA2B, BRF1, GRN, ARRB2, SNX33, BBC3, MTX1, SLC2A8, GNG11, ISG15, RUSC1, GNA15, FDXR, TOE1, SLC12A7, CCRL2, HSH2D, KIF1C, VAC14, CARD9, LGALS9, MBOAT7, BCKDK, ZNF414, RASA4B, ADCK5, HEXD, GALM, LMNA, ABHD12, PTPN23, GSDMD, LPIN3, NUDT17, FBXW5, SPSB2, EVI2B, ALAS1, CENPB, DGKQ, LRP10, MCOLN1
Column: 12864_2025_11956_MOESM11_ESM.xlsx-Day5-AdultsxCalves-up-List_of_upregulated_and_downregulated_differentially_expressed_genes_conserved_across_adult_elk_and_calves_for_all_timepoints

Genes (2023): ARIH1, TANC1, SLC23A2, NEK4, DUSP6, ERBIN, PAX5, PARD6B, ACVR2A, AASDHPPT, PNRC1, N4BP2, ITPRIPL2, SLC5A3, CPEB4, FGD6, KDM3A, ZCCHC3, TXLNG, DHX40, PLCG2, PDE4D, CAPZA1, PIKFYVE, SUPT16H, PDZD8, AEBP2, TBCC, RALGAPA1, GNG12, CD109, LRRC70, CEBPG, SRP72, PLRG1, KIF2A, PPFIA2, ATP2B1, SEH1L, DNAJC27, XK, MED14, FBXO28, RCAN3, CREBL2, MAGT1, GPM6B, COQ10B, GUF1, ATP8B1, PGGT1B, ANKRD13C, IFFO2, FLCN, EIF5A2, ZNF644, HNMT, HTD2, ABCE1, CHD9, SREK1IP1, TNRC6A, SBF2, SNX18, CLK4, NIP7, ARMC1, ACSL4, CRACR2A, NUP155, PRPS2, STX12, ARHGAP18, SORL1, SPG11, CCT2, SEC22B, SLC35B3, ACAP2, FSD1L, RBM12B, AGTPBP1, THAP9, THOC7, P2RY4, TFDP2, BICRAL, HECA, DNAH3, WDR76, RRH, ARL5A, TIAM1, UBXN2B, RBL1, WAC, SOCS5, ARSB, TM6SF1, NPTN, VKORC1L1, TTC9C, ZNF518B, WDR45B, LARP4B, KRAS, SOCS2, WNK1, WDR19, ENTPD5, DCP1A, CPSF2, MANEA, ATAD2, BACH1, CPOX, ABCC4, ARHGEF6, PAIP2B, PTGER4, ZNF518A, TAF8, PPP3R1, WDR82, ITCH, RNF146, UBR1, JCAD, PRMT3, KLHL2, ITGB1, TOP2B, CEMIP2, MAPK8, GCNT2, ICE2, ARHGEF3, KHDC4, ZNF207, NAA30, TMPO, EMB, KLF6, TCF7L2, DMD, AKT3, WDR3, CYRIB, L3MBTL3, AMMECR1, SLC39A9, IQGAP2, H1-6, ENTPD4, TLR3, SAMTOR, VEZF1, ELP6, TXNRD1, OARD1, RBBP4, THUMPD1, EXOC8, HSF2, RB1CC1, SLC40A1, MED13, ERN1, ZSWIM6, EPM2AIP1, TRIM25, TRPM7, PHLPP2, THAP12, UBP1, COPB1, CHUK, SCML4, SLC25A27, CNTN1, HIF1A, NUDT15, RBM33, DR1, MSL2, CSGALNACT2, MRE11, RABGEF1, SGCB, NAV2, NOTCH2, GFPT1, HDGFL3, REEP5, AMMECR1L, ARL1, MYSM1, PABIR2, PALS1, KPNA5, DNAJC3, LATS1, RSBN1L, SERTAD2, EXD2, LIN54, KAT6A, HNRNPLL, STRN3, NCOA2, OXCT1, BAG5, CRYBG3, LIX1L, CASP8, MON2, RDX, CCNG2, GABPB1, TBC1D32, LMBRD1, DMXL2, YEATS2, IFNGR1, ZNF157, SBNO1, NIPBL, MBTPS2, TRIP12, CPNE3, MAP3K5, RSPRY1, REPS2, SQLE, STAM2, QSER1, GARRE1, PHF20, SLF2, ERI1, SPTLC2, MPP7, MOB1A, ZNF599, ZNF420, MTMR1, CFAP54, PTAR1, MCU, TFCP2, ENTPD7, PUM1, DTX3L, KLHL15, WDR44, TBPL1, GEMIN5, PDCD4, ITGA6, STARD3NL, CEP152, DDHD2, TERF1, TMEM50B, PLCL1, JAK2, CD80, ARFIP1, ABHD13, SS18, GNPNAT1, GOLGA4, METTL14, EIF4E3, ZEB2, ATP2A2, TMEM245, TCERG1, PDE3B, SENP7, GPRIN3, TSPAN2, CCNYL1, STX7, ZMIZ1, ZFC3H1, RDH10, DLC1, IL18R1, KATNBL1, ARMCX3, ZDHHC2, TMEM135, UBA2, TCAIM, CAMK2D, ARID5B, GLUL, CCP110, IFT80, FOXK2, MAPRE1, KPNA1, HIVEP1, MORC3, NUP50, CASP7, CDC14B, ITGA1, CACNB4, TSTD2, NET1, NRAS, ATP7A, ADAT1, ADSS2, TMEM267, PRDM2, MAST4, IL6R, DDIAS, ARHGAP29, SMAD3, LONRF3, ZBTB24, MAP3K7, MINPP1, IFNAR1, MTO1, POT1, CCAR1, NAA50, NEMP1, CDS2, ASXL2, FAM3C, GPD2, BRIP1, SEPSECS, KIF27, WDR33, ST6GAL1, COG6, B3GNT2, OBI1, CHM, TIMMDC1, WIPF1, PIP4K2A, KLHL42, AKAP13, OGN, EIF2AK3, AP1AR, CRIM1, RPS6KB1, CHD2, TMED8, LANCL1, TLR8, ZFR, CEBPZ, MRAP2, BRD1, SH3YL1, GLG1, PPAT, MFSD6, FKBP5, SACS, ZNF143, CDC42, TIAL1, EIF2AK2, GNB4, KCTD12, MYEF2, OGFRL1, GOPC, KLHL8, DIP2A, ABHD18, SOCS6, PDE7A, HYCC1, TNFAIP3, TRUB1, ERGIC2, TGFA, STIM2, LRIG2, ZNF655, AP1S3, FOXK1, ZNF280C, KBTBD7, PUS7, AGFG1, ENTPD1, RAP1B, SAP30L, RBPJ, RUNDC1, PPP6R3, PRKAR2A, USP3, TSPYL1, LIN9, PPIL4, MAP3K20, SON, GREB1L, DCAF16, CD226, RIOK3, ZMYND11, ERLIN1, PRP4K, CCND2, ZNF638, ATP11C, LMTK2, UGCG, TMEM170B, CENPC, RUFY3, CEP85L, SF3B1, STK4, TASOR2, ABCA1, LIMD1, RPE, LYST, MTREX, ANKRD28, BRWD3, TMEM64, MSH3, RBM22, FCRL1, MRS2, ITGA4, HLTF, TMEM192, ING3, YPEL5, SNX25, CDC50A, SOX5, RBMX, PTP4A1, SPCS3, SCML1, UTP15, UGDH, SPPL2A, ADNP2, CEP295, LONRF1, DOP1A, KDM6A, ST8SIA4, ZC3HAV1, ARHGEF12, RNF169, ACVR1, LIN7C, EPB41L1, CDC27, CDYL2, TMEM170A, CHPT1, RNF20, LYPLA1, KCTD6, ZNF619, HERC3, PDE4B, ZNF567, LRRK2, NBR1, SGMS1, KIF1B, PI4K2B, MAPKAPK5, PAPSS1, ATM, UFSP2, RAB21, PSMD10, PLEKHF2, VPS53, PCYT1A, PLEKHA1, SYNRG, SRSF3, LNPK, PFKFB2, INTS13, BLTP1, EPB41, SLC30A6, ZBED5, BOD1L1, GNAI1, IL13RA1, KPNA4, HSP90AA1, PGM2, STRN, MITF, SLC39A14, CNST, UBE2J1, CCPG1, MSN, KDSR, RIC8B, KANSL1L, DNAJC25, TTPAL, RAD51C, TBL1XR1, ZNF770, DESI2, NAMPT, DPY19L3, GPR155, CEP120, ATXN7, G3BP1, ZBTB43, TANK, SEPTIN2, CALU, CSNK1G3, TGFBR2, RIC1, NDC1, XPOT, PID1, ZNF397, ZDHHC15, SLC10A7, ARHGAP12, RELCH, CREB5, NCK1, PPP1R3D, SLC25A51, FEM1B, NAB1, DCAF1, FGD4, OSBPL8, TNKS, HACE1, PAM, HAUS2, PRPF38B, F2R, GATAD1, ANTXR2, TMEM154, XYLT1, CCNC, LATS2, CBR4, SRSF10, P2RX7, FOXO1, PRKCB, CD47, EFR3A, MON1B, RAB1A, ZNF782, KLHL7, HELLS, UBQLN1, SPIRE1, LANCL3, ERCC6L2, PIGX, FBXO30, RAB22A, BTBD1, ZFX, INPP5F, TNIK, RBM41, STK38, RORA, DYRK1A, ZNF322, DLG1, PRSS12, TAOK3, NIBAN1, IQGAP1, ZNF606, CMTR2, CLASP2, GTF3C4, ZNF333, GGH, CDC5L, IKZF1, REL, ORMDL1, GCNA, FAM110C, FNIP2, GNPTAB, GCA, RFC1, UGGT1, PICALM, BAZ2B, SNRK, YY1, DAPP1, CR2, LRRC8B, AK3, SCD, SCN3A, UBE3A, HMGCR, CCDC117, ACSS3, FRMD6, NCOA3, OCIAD1, ATMIN, KDELR2, OGA, RNF24, RLIM, SHTN1, TAB3, TPR, RNF144B, GOLIM4, XPNPEP3, CHAMP1, MMP8, SLC30A4, CEP192, RAB18, POC5, NCEH1, TRA2A, AGGF1, HERPUD2, CEPT1, ARHGAP28, CDCA7L, RBM47, HBS1L, CGGBP1, PTGES3, SETD2, ZNF875, SMC6, BCLAF3, PANK3, ZSCAN20, ANKRD22, PRMT9, DPYSL2, KLHL20, PRKD3, TBC1D31, PROSER1, FAABTP, UTRN, FBXO8, PLA2G4A, MTMR9, ARL15, TCF4, ZFAND5, KLF9, UBR3, CHN2, TMF1, RPGRIP1L, SPATS2, KRR1, CREBRF, PLEKHA5, TBCK, GMEB1, DMXL1, COQ2, CHMP2B, PPP4R3A, AZIN1, DAZAP2, YTHDC1, GHR, LRP11, BBS10, ZNF317, KCTD18, JAK1, KAT6B, ITSN1, INTS2, BCOR, DNAJC10, SLC38A9, FBXO3, PIGN, SINHCAF, XPO7, RNF145, MTMR12, IDE, TDG, VPS37A, ADAMTS5, WDR7, SCML2, DNAJB4, GFOD1, CDC42SE2, TCF12, SLC39A10, GPAT3, CD86, SEC24B, ZNF367, SAXO6, TOR1AIP1, PDZD2, KLF10, BTBD3, WWP1, YAF2, SLAIN2, ACAD11, FHIP2A, FBXW11, CEP76, ALG13, PRTG, SP3, PLEKHA8, ZSCAN26, ZFP62, ANKRD17, TASOR, RIOK1, PRPF40A, PNISR, SLC26A2, FNIP1, NHLRC2, PAK2, GCH1, TTC33, BAG4, ZNF106, HIVEP2, BACH2, RNF138, ERRFI1, CUL4B, SKP2, RASSF3, CHSY1, UBA6, ZBTB33, PTPRJ, IFRD1, IFT74, NDUFS1, SMCR8, CNOT1, PIGA, TNRC6B, NFE2L2, RBM27, ATG14, FCRL3, ADD3, CLIP4, LPGAT1, DCLRE1B, FCHSD2, AKAP11, DOCK9, PHACTR2, TIAM2, ITPR2, LRPPRC, SSH2, PPP1CC, ZNF81, ELOVL4, USP8, LURAP1, LRP12, SLC38A2, LRCH3, KIF11, HGF, PAPSS2, TRAPPC13, TBC1D5, ALG6, TWSG1, TRAPPC8, CDKL5, YTHDF2, THEMIS, NR2C1, TNKS2, ATRN, ATP11B, MTRR, TAB2, NRIP1, NCOA7, RAP2C, SESN3, GLCCI1, INTS6, RNF144A, FBXO48, NFAT5, TRMT1L, KANK1, LMNB1, KLHL9, AHNAK, ETNK1, CTNNAL1, AFG2A, DHX29, ZNF831, WDFY1, RCN2, SMURF2, RUNX1, USP42, TBK1, ATL2, AFF3, ZFP36L1, SP1, STYX, JMJD1C, AFTPH, DARS2, MFSD1, BAZ1A, NEMP2, UBR2, PCNX4, ZBTB2, RASL11A, SFPQ, LPCAT2, ASCC3, PBRM1, EXOC1, GOLM2, GNAI3, SUCLG2, ARFGEF1, TCP11L2, HEATR5B, USP15, ATP11A, SUCO, EPG5, RESF1, ZBTB25, ZBTB11, UFL1, PARP8, PPM1A, NUP58, RMND5A, CSDE1, PRICKLE1, PPM1L, CYLD, MAN2A1, COBLL1, OSBPL1A, TARS1, HHEX, SERAC1, CENPU, ZC3H13, CNOT6L, REV3L, SLC39A6, ARRDC4, BTG1, ST3GAL6, PCM1, ATP13A3, SNX9, STXBP5, RICTOR, PTPRB, FEM1C, DDX17, ATF2, KDM4C, PTPN22, MCM10, HIPK3, IKZF2, SLC33A1, SPRTN, DHX15, PMS1, USP34, ANKRD27, DCUN1D3, GEN1, RFLNB, LRRC57, GLUD1, PROX1, NOL8, PRDM15, NSD1, CEP350, SLC4A7, NF1, DNA2, NKTR, DNAJB14, S1PR1, MBLAC2, RDH11, TDRD3, PLEKHA2, MAML1, CDYL, RBM15, CRK, SEC24D, AHCTF1, ABCD3, CSTF3, STK38L, HCFC2, SETD6, MAGI3, UBE4A, GPD1L, TOX, MTM1, ENPP5, DSE, TUBE1, RABGAP1L, BCL11B, ZBED11, GPBP1, FAM117B, ZNF8, ERI2, SAR1A, MAP3K1, NOLC1, ARL13B, SIK2, BMP2K, DCPH1, USP32, RANBP9, SCFD1, C1GALT1C1, SEC63, ARL6IP1, NUP160, ZMYM6, PARG, MTMR10, LRRIQ3, DIPK2A, KIF18A, SLC41A2, HACD3, AASDH, ARCN1, EPS15, MTMR6, TMEM248, PAPOLG, BMI1, DHX9, ELOA, ZNF292, RASSF2, ARL5B, DPY19L4, CSRNP2, ABL2, TMLHE, CLCN4, RASSF8, DNM1L, HEG1, SLC49A4, MBTD1, IPO7, FOXO3, SETD5, RAB28, RC3H1, TAF1D, HSPD1, OSTM1, RAB10, API5, GTF2I, AGO4, MFF, ARL6, EMP1, CSNK1A1, RNFT1, PIK3R1, CASP3, POGZ, FKTN, METTL8, MICU3, AP4S1, UST, CASP8AP2, HP1BP3, TENT5C, GSE1, GXYLT2, MXI1, ABI2, DDX3X, RIPOR2, NIPA1, ERICH1, KDM3B, RASGEF1B, CUL5, KMT2E, TMEM38B, AMPD3, ANKMY2, ANKIB1, ODR4, SCAMP1, NDFIP2, ZYG11B, ARRDC3, MAP3K2, ACBD5, UBE2W, CASK, SLC9A7, VWA8, BZW1, GCSAML, PLEKHM3, ARFGEF2, DENND4A, SERPINI1, SERINC3, NAF1, SOAT1, MCM6, AP1S2, TRIM37, FUT8, GNPDA2, LMLN, SLC9B2, BDP1, SFXN1, CREBZF, MDN1, STON2, IRAK4, ERCC4, EEA1, PROKR1, EIF5, PAG1, GINM1, PIGB, CTNNB1, UBE2H, SEC23A, MXD1, NHLRC3, SLC36A4, BTAF1, PDIA3, KLF5, SUN1, FAR1, ANKRD40, ATP6V1A, OPA1, BAZ2A, DUSP16, UBE2Q2, FAM107B, ELP2, MEX3C, LDLRAD4, CAPZA2, SVIL, FLI1, KIT, SLC71A1, NFATC2, BCLAF1, STAG1, DLAT, STX16, PAFAH1B1, DIXDC1, HMGCS1, PRDM5, ACTR3, ZAR1L, GNA13, CD55, ITGAV, CREB3L2, GTF2H3, GPR174, THAP6, GZF1, TRMT10A, TMEM237, SUZ12, DIP2B, STK10, ZNF711, ETF1, SOCS7, B4GALT6, NABP1, METTL4, DENND4C, CD69, RWDD4, GPRASP3, USP46, CYFIP2, ZMYND8, FBXO34, HSPH1, EXOC6, FAM184B, AKIRIN2, SLC16A10, TMEM220, GMFB, NUP153, TMEM87A, DERL1, CAB39, ZNF605, ASB3, SLC6A6, DROSHA, ARHGAP24, MSH6, RNF111, ATP8A1, PIK3CA, CNOT2, ZNF451, LPIN1, FUNDC2, TFRC, RCSD1, SMNDC1, ABHD2, YME1L1, TMOD3, PIK3AP1, DOCK7, CCNT1, CTSO, DOCK11, TTC21B, EGR3, TRIM4, DIAPH2, AGPS, IDH1, DHX33, HELB, SMIM13, BCORL1, NUS1, RPP14, UHRF2, MGAT2, RMI1, SNTB1, HERC2, ATP6V0A2, ZNF800, CSNK2A2, RCOR3, SLC30A5, HERC4, SERINC1, PTGFR, SCARB2, LCORL, ZNF652, NARS1, UTP20, ABHD3, SLC30A9, PURA, DOCK10, MS4A2, DYNC1LI2, DENND11, DPYD, GABPB2, FAM20B, DCAF12, MRC1, EMSY, C9orf72, RPRD1B, ZDHHC20, SCLT1, SLC35A3, HECTD1, PPP3CC, PPP3CA, HPS5, PRKAA1, PDPK1, ADGRG6, ADAM17, ARB2A, LRBA, PHF14, RSAD2, ZC3H7A, SCAF4, SPAG1, MCTP2, MMD, CCDC186, STX11, ZNF146, QKI, MAPK6, SH3GLB1, SYNE1, NXPE3, ERMP1, PDS5A, USP47, MMUT, CEP170, CDK8, ZNF654, POLI, ACTR2, IPMK, MMS22L, SKIL, SLC4A4, PRDM1, ALCAM, FUBP1, SESTD1, RALGPS2, GALC, ROCK1, CDS1, ZBTB44, SMAD7, PHF3, MTSS1, CRLF3, PRDM10, LBR, HOOK3, CARNMT1, PRKX, FAM217B, FYTTD1, MARCKS, FBXL14, ZNF281, CLDND1, CDKL2, DDHD1, LMBR1, EXOG, TTC27, BUB3, EPB41L2, CLCN3, NPEPPS, ATF1, MSH2, ELF2, DOCK8, ABHD17B, COG3, SRSF11, CPED1, ZDHHC13, ZNF189, ATXN1L, TLK1, TENT4B, BROX, GCFC2, PLCXD2, KCTD20, SLC44A1, CERT1, CLDN12, RAB5A, UBE2N, TTC3, CARD6, SIN3A, IPO8, IPCEF1, RAPH1, ENC1, PTCH1, KRIT1, SLC2A3, GOSR1, DICER1, ANGEL2, RBMS1, EP300, SLTM, UBE2D3, LYSMD2, IMPACT, SLC35A5, CRBN, PIK3R4, ELK3, RSF1, EEIG2, MTRF1, NUP35, IL1R1, CHST11, SLC35D4, KAT2B, MATR3, DAPK1, TMX3, TUT7, KIN, SPRYD7, AMN1, NT5E, VMA21, CAPRIN1, SGK1, PDE12, MAF, MALT1, HSP90B1, SASH1, SLC38A1, RNF141, IFT38, CBL, VPS4B, CTDSPL2, CCNL1, TBC1D4, RASGRP1, TOPORS, ZMYM2, TAF2, SMAD4, CDK17, AP1G1, IRAG2, HIPK1, GLS, SAMD8, STEAP4, EIF4E, CEP290, ORC2, SELENOT, SLC12A2, ZNF24, AFF4, PLAC8L1, NEDD9, USP48, WDR12, DIS3, FKBP14, ADAM10, ZNF200, SHPRH, CNOT6, DBT, RSRP1, PPP1R3B, AGPAT5, THOC1, OXSR1, IFIH1, CDIN1, ATP10D, SORBS1, ZFP57, GDAP2, LRRN3, MCM9, ATP2C1, MAN1A1, TRDMT1, SPTY2D1, SMAD2, SREK1, CDKN1B, AKAP12, CDV3, CHORDC1, SHOC2, NUP98, TAF7, PPM1D, ELMOD2, SCAF11, CEP162, WDR75, CTCF, SATB1, EPC2, PPP3CB, GOLPH3, PAN3, YIPF4, TRIM59, OSBPL9, USP53, PCF11, ZNF182, HNRNPK, RASAL2, ZBTB37, BANK1, FAM199X, CANX, GPATCH2, RABGAP1, ECT2, RSRC2, TRAPPC11, TMTC2, LRP6, CASD1, CDC14A, NHSL2, EML4, LIG4, RPRD2, NSD3, MAT2A, SNX27, EIF4G2, RNGTT, G3BP2, RC3H2, PRR14L, TJP1, PPP1R15B, GBE1, MID2, HMGXB4, PPM1K, TRIM58, TOGARAM1, HNRNPA3, RPS6KA3, GPR32, NEDD4, XRN1, BLTP3A, MIER3, BTBD8, APC, GNS, FCHO2, SOS1, NRDC, ZBTB34, SARAF, EHHADH, CHML, CPLANE1, ETV3, TLR6, SLC35F5, APPL2, EDEM3, DNAJA1, TET3, SLC30A7, LRIF1, OGT, TMEM185B, ELF1, DCUN1D1, APAF1, TMTC3, DSEL, IRAK3, ZGRF1, URI1, SPC25, RAB27B, ZDHHC17, NFYA, GALNT7, DZIP3, DUSP19, TMEM68, WASHC5, GABPA, USP14, PNN, FBXO33, DCUN1D4, ATE1, RAB4A, SELE, LARP4, CAND1, SUDS3, DCAF17, CBX5, ATP8B4, PHF2, SAMD4A, ZNF571, HTATSF1, FAM13B, GRAMD1C, BIRC3, IARS1, TSR1, MOSPD2, WSB1, HMG20A, PALM2AKAP2, PRRC1, VPS35, GPR137B, DONSON, ZNF891, RNF125, FBXO11, FAXC, RBL2, HSDL1, RIT1, PGM3, RPS6KA6, TRIO, ATL3, JADE3, ZDHHC23, SRP54, MEF2A, ANKLE2, GALNT1, ABRAXAS2, SH3BGRL2, SMARCC1, VPS13D, PAWR, AQR, PCMTD2, APH1B, RAB14, CHIC1, PEX3, TAX1BP1, ZNF445, ESCO1, IPPK, NNAT, TMEM33, CUL3, PPP2R5A, CLIP1, GOLT1B, TACC1, NR1D2, UBQLN2, PAPOLA, CCT6A, PER3, GCLC, FAM91A1, YWHAZ, OCLN, CKAP2, ZNF507, POLR2B, TLK2, RP2, SPTBN1, UBR5, TEC, TAF4B, FBXO38, VTA1, ABI1, SLF1, HSPA4, HDAC2, AFF1, PLAGL1, AMOT, PLXNC1, UPRT, KBTBD8, NKRF, RRP8, CD46, WRN, MAP4K5, FOXN2, NDFIP1, TBC1D2B, SSR1, QRSL1, CRTC3, ZNF790, CLINT1, PPP1R12A, SRRM1, KLHL14, ENOX2, NFATC3, IKZF5, KIDINS220, NUP107, TFAM, BAG2, FMNL2, GMCL1, THOC2, CDC73, LMAN1, B3GNT5, ARL4C, FLVCR1, SKIC3, BCL2, TM9SF2, GEMIN2, RNPC3, SIAH1, PPP2R2A, PTBP3, NT5C2, CLTC, SUCLA2, MBNL3, DENND6A, EFCAB14, MTCP1, UEVLD, MYADM, EPB41L5, RAB27A, NUFIP2, LTN1, TUT4, ATG4C, STK26, STAG2, KDM7A, SETBP1, RB1, SEPTIN11, ETS1, MIB1, DDI2, NCOA4, GRSF1, TET2, MDFIC, BMPR2, TM7SF3, AMFR, FPGT, CLEC1A, OPN3, GPRASP1, TTC39B, LGALSL, ZSCAN30, PXK, NEK9, YIPF6, CSNK1G1, GPR160, RCOR1, NCKAP1, NIPAL3, ZFP82, OAT, RPF2, CRLS1, MED23, SLC5A1, LNX2, KLF7, PPHLN1, MCL1, TMEM123, NOL11, PIK3C3, ABCB10, SETX, CNOT7, SMARCAD1, ARHGAP5, PCNX1, NAV3, SCYL2, NUDT4, NIPAL1, ZBTB14, ORC5, CLPX, P4HA1, MACIR, POC1B, ITPRID2, TMTC1, ELP1, ARAP2, MFN1, TASL, ZBED4, MPDZ, SERP1, SLC7A6, MAK16, CCDC82, SUB1, ALS2, ZNF572, UVRAG, SENP6, LYSMD3, SCN11A, IRS2, CD200R1, ARID1A, ZFP90, FRYL, TLNRD1, GPRASP2, STK17B, SMG1, TRAK2, RUNX2, ITGAM, USP37, GNE, BLOC1S6, DYRK3, PANX1, USP9X, NT5DC1, LTV1, CCDC6, E2F3, HOOK1, ZSCAN29, DAG1, SKI, PRKCH, SRSF1, USP12, ZNF326, TCEA1, PRPF18, ERCC8, ZUP1, FNDC3B, SLAMF6, KBTBD3, DCTN4, VIRMA, HBP1, TFB2M, GALNT3, AGO2, TRPS1, DNAAF9, RNF13, RTN4, HERC1, WDR43, TOB2, NGLY1, PRPF39, SPATA13, CNIH1, NAA35, PIP5K1A, CAB39L, CAVIN2, OTUD4, MYBL1, HSPA13, CD38, SPAST, ZCCHC2, PSTPIP2, KLHL41, SPEN, ALG11, USO1, AHR, SRPK1, HAUS3, CCDC66, MIMS1, SDAD1, USP6NL, SLC71A2, SCAF8, PYROXD1, MEGF9, VPS13B, ETAA1, SLC2A13, SMC2, SNX14, STT3B, IMPG2, KBTBD2, NNT, ZNF793, ENPP4, TP53INP1, GPR15, ZNF217, MIER1, PELI2, SPAG9, LRRC40, MBOAT1, AMD1, LIPM, FAM241A, APPBP2, ATOSA, ACBD3, TMED10, BBX, SMCHD1, CPD, TUBGCP5, ATXN1, TRIM33, AFG2B, USP49, KLHL5, PCMTD1, KLF3, CERS6, SENP2, PTPRC, NOL9, FAM168B, LAMP2, CEP19, PLEKHB2, VEZT, HEATR5A, ABHD17C, RBBP5, FRS2, JAZF1, ADCY7, RRP1B, USP25, UBE2R2, CPSF6, GTF2E1, MYNN, ZNF236, MET, SCRN3, FNDC3A, NFKBIZ, RECQL, IBTK, TLR7, FBXL3, SFT2D2, CBLB, URB2, PPFIA1, PABIR1, MARCHF6, ACVR1C, MARCHF7, P2RY1, ANO6, PELI1, PTGR2, ZNF569, RANBP2, MAP2, ANKRD12, SLK, RAPGEF6, DENND5B, BTBD7, ZNF557, NEBL, KIAA0232, ANKRD46, ZNF827, GART, PTPN13, SEL1L, SEL1L3, RAP1GDS1, CSTF2, ISCA2, RNF38, PJA2, KLHL28, PDP2, ANKRD44, ROCK2, KPNA6, ALDH6A1, ATR, SYTL2, ARID2, YARS2, ATP6AP2, YPEL2, ERAP2, CDK19, PHKA1, GPR55, CACUL1, SLC14A1, CMTM6, EDEM1, SLC16A7, PCBP2, SACM1L, WDR11, DNAJC13, SC5D, CDC42EP3, ATG5, SPOPL, ELK4, FAM76B, JAM2, TRAPPC6B, OSBPL11, SWAP70, RLF, CXCR4, SLC8A1, TMEM165, SLC12A6, MB21D2, TFDP1, TOP1, SWT1, ADAM9, METTL25, EXOC5, SNX4, STK39, PTPDC1, MCTP1, PPWD1, ZNF565, ECHDC1, ACSL3, RUBCN, AGL, PRRC2C, FAM8A1, KPNA3
Column: 12864_2025_11956_MOESM11_ESM.xlsx-Day14-AdultsxCalves-down-List_of_upregulated_and_downregulated_differentially_expressed_genes_conserved_across_adult_elk_and_calves_for_all_timepoints

Genes (894): SRCIN1, PLCB3, METTL26, FKBPL, IFFO1, LRFN1, CBX8, RPL30, ATP5MC1, ENO3, LGALS4, FAHD2A, RABAC1, MECR, GSDMD, C1QC, SEMA5B, B4GALNT4, HDDC3, VPS26C, TSPAN15, SELENOM, TMOD4, POLDIP2, RAVER1, AIFM1, ASPSCR1, RNF187, MSH5, MALSU1, RPS27L, CEP131, ZFYVE27, S100A5, ABHD12, RUVBL2, RAC3, TMPRSS13, TRPT1, DOCK3, ULK3, NFU1, KNDC1, ANAPC2, ZNF174, LAMTOR4, ALKBH6, PSMB5, ZNF18, MRPL55, ALDOC, FAM193B, FDPS, DPH1, PHLDB1, PAPLN, KAT5, AP1G2, SLC16A11, ACY1, ISYNA1, PSMD9, AKAP8L, BRI3, FASTK, FARP2, FHIP2B, EMC6, CUL9, CALCOCO1, STX8, ISY1, SLC26A1, LSM7, NDUFS2, RUNDC3A, ARMC7, MED19, NANS, TLN2, PPP1R12B, MRPL38, GFER, MRPS18B, SLC27A5, COMTD1, COMMD9, NDUFV1, KIF17, REXO4, EIF4EBP3, SWI5, CD74, SLIT1, ITPA, IGDCC3, CDCA4, CRELD1, TNIP2, PLEKHN1, LIN7B, EHBP1L1, PINX1, RUFY4, EVA1B, HSD11B1L, AHCY, ASB2, OAZ2, SPHK1, UBC, MPND, CIAPIN1, DDIT3, DERL3, RPS6KL1, MACROD1, A4GALT, HECTD3, TNFRSF13C, PPIB, ATG2A, NOXO1, METTL17, LRCH4, SNTA1, AAR2, WNK4, ZNF414, MAP2K7, EXOSC4, CHMP4A, ERI3, ZNF133, BAIAP2L2, CDK10, UBXN1, MRPL27, PHF19, RNF112, EIF3G, PIP4P1, FBXL15, DNM1, GHDC, SLC27A3, RAB36, MRPL20, CLEC4G, PNPLA2, MUC6, XPNPEP2, DYNC2I2, PARD6A, EMILIN1, NAT14, RXRB, SLC33A2, SLC35E4, CIDEB, INO80B, AEBP1, EMC9, TRAPPC5, B3GNT9, CABIN1, CEP295NL, QTRT1, IL27, CDC45, LY6E, FOXS1, PSME2, RABEPK, DHX58, FAM174C, FAM219B, TOP3A, PCGF1, FLAD1, GPC2, JMJD7, MVD, SMPD4, TIMM17A, TMCO4, TRAPPC6A, MTFP1, NEIL1, FDX2, D2HGDH, DRG2, WDR97, TSTD1, FUT7, WDR46, ARRDC1, SPTBN5, TBC1D10B, YIPF2, KLHL36, DENND1A, FCN3, TOP3B, AMIGO3, MRPL36, NIBAN2, METTL25B, MRPL12, RPL27, GPATCH4, LRRN4CL, DOT1L, RNASEH2A, FBF1, DNASE1L2, BCL2L12, POLR2G, PREB, IFI30, KRT80, F12, MAPK8IP1, AIF1, NDUFS3, HPS1, AIFM3, NFILZ, SNX8, CDK5RAP3, DMAP1, TEDC2, SLC25A20, HDDC2, RPS3A, TRMT61A, RABGGTA, PSMD4, YJU2B, FBXW5, GRHPR, STARD5, METRNL, PIGQ, BTBD6, GADD45GIP1, VPREB3, NMRAL1, NTHL1, MTX1, POLE, UBTD1, TAOK2, DUS1L, NUDT16L1, SDSL, NELFCD, FCHO1, PPCDC, YIF1A, LRRC4B, APEX2, KXD1, DNPH1, ACSF2, NABP2, IDH3B, CENPX, CEP164, ANKRD39, WDR45, STRIP1, TTC9B, WHR1, SDHAF1, CZIB, ALG1, CDK18, ANKRD52, ASCC2, SMG6, RAB42, NAT9, PWWP2B, COG1, ADPRS, SYN1, SURF2, IBA57, GALK1, CNPY4, KIFC1, STMN3, P2RY11, TMEM80, POLR3H, SERGEF, LZTR1, TSR2, GDI1, ACTR1B, CASP1, CC2D1A, SAPCD2, SGF29, CCDC154, DGKZ, PCYOX1L, CLIC3, SLC25A10, RFC2, LTB4R, TCEA2, HPS4, AP5Z1, MIEF2, LENG9, MAST2, RANGAP1, HDAC10, HMGCL, PRAF2, LST1, CDC42EP1, ALDH4A1, PKN3, MYDGF, DHPS, TUFM, PPP4C, SDK1, SNX22, ABHD1, NDOR1, AAAS, PDK2, FCSK, RRP7A, NDUFS7, EBI3, FUOM, THOP1, CCDC69, MYL6B, ZNF212, NAALADL1, MUTYH, WDR83, RAB3IL1, PVRIG, PRICKLE3, CACNA1A, RPS15, SMARCD3, NDUFA13, ATP5ME, GPR35, DUS3L, ETV2, FEN1, DNLZ, ZNF48, PLPP5, ACHE, GPATCH3, XAF1, STAR, VPREB1, NUCB2, ZFPM1, RNF26, TIMM50, RPS19BP1, CHTF18, ADM5, LPCAT3, DRC10, HDHD5, ARFRP1, LTBP4, ZNF691, GALE, DPAGT1, PRKCZ, HMG20B, ATP5F1D, SRI, TBC1D17, B4GALT2, IER5L, MMAB, NDUFA10, PPP1R14B, GLI4, CCDC107, DHRS7B, CARS2, MIB2, LRRC25, CD300LF, PUS1, IFI35, GPT, MICOS13, SEM1, UBXN11, TAFAZZIN, TIPE1, AP3B2, DPCD, SLC39A5, ZNF446, B3GAT3, GMPPA, RPL35, SLC2A8, G6PC3, INTS11, FBXO44, TMEM129, ZFAND2B, ADCK5, TOMM6, TPM2, NUBP2, MOB2, INAFM1, TMEM161A, CD79B, INSL3, MBD3, RUSF1, MYBL2, PSEN2, ZNF653, USP5, ARID5A, CHMP6, MAPRE3, SLC25A4, PERM1, ABHD16A, SERHL2, MRPL40, HSD17B8, SCX, BPHL, CDK2AP2, MROH1, CBR3, SAMD4B, YJEFN3, KRTCAP3, DVL1, SNRNP70, GIPC3, UROS, MFSD12, SLC26A6, CORO6, SLC37A4, PHYHD1, PADI1, MCCD1, HIC1, ABCB9, ACBD4, ADI1, SCAND1, MRPL52, ALKBH3, SERINC2, IL12RB1, ANKRD24, PHF1, UBE2L6, CALML4, MAP1S, PKN1, ABI3, MRPL24, GADD45G, DUT, ENTPD6, DHH, TNK1, HOMER3, ACBD6, GTF3C5, CNOT3, CLN6, TMEM95, UBAC1, LPIN3, ZACN, GPR25, ADAT3, LMAN2L, GUK1, HPS6, TBCA, NUP62, S1PR5, FCHSD1, PICK1, ESPN, PYGM, DUSP28, SLC46A1, PRRT2, LIMK1, ANO9, SFXN2, APBB3, IL17RC, PPOX, DDX49, NEURL2, FAM3A, DERL2, NDUFB9, MCRIP1, ABCA2, DYNLRB1, EBNA1BP2, ZNF526, BMP1, S1PR2, GNPTG, MRPS11, CCNF, TMEM141, JOSD2, LGALS1, COMMD4, VPS18, NCBP2AS2, DHRSX, LRRC24, RITA1, NHERF2, VIPAS39, PPP1R26, NAXD, INKA1, TOMM40L, ADAMTS10, SCAMP4, CTNS, HAUS4, MRPL58, BEND5, DBNDD2, XPC, NUDT22, ALG3, GADD45B, CAPN10, KPTN, TLE2, ZNF581, CLBA1, BBLN, CHID1, ADRB3, CCDC163, SDF2L1, SAC3D1, OSBPL5, PPP1R16A, TOR2A, FBXL6, LGALS9, KRI1, POLDIP3, MMP11, PPIE, MAGIX, MRPL54, SLC66A1, SURF6, NDRG2, FDXR, EIF2B4, NAPA, HSBP1, SSBP4, CABP2, SRM, TLCD1, AURKAIP1, EEF1D, GPAA1, TMEM223, CSNK1G2, GALT, DDX11, MARK4, CACFD1, MYL10, ARHGAP33, GMPPB, MAPK12, SDHB, CST7, KCNT1, KIFC2, KLHL17, EPHX3, PIH1D1, APEH, GPSM1, PSMC2, TMED1, CRY2, TNFRSF25, COQ4, RPL36AL, MTHFR, CFAP410, PDE1B, RCE1, HAX1, SAG, KLHL26, FXYD6, PFDN5, HGH1, ZFTRAF1, NEU1, BORCS8, ISG15, ZBTB22, MSRB2, ERAL1, VPS9D1, AGPAT2, DGCR6L, NICN1, TMEM18, ZFYVE21, PAM16, IQCC, NUDT18, SSC5D, NUDT8, CTSZ, LTA, ATP5MF, COASY, GSTZ1, BID, NUBP1, PGLYRP2, BTBD2, SEMA4C, CNOT12, RTKN, TMEM219, PPP1R12C, DTNB, MATK, ALDH3A1, DMWD, CCDC71, AKR1A1, NIBAN3, NCR3, LIMD2, FITM1, LRRC45, EDF1, GIPC1, PLD4, NOP10, PRR3, DPH7, HYI, SPR, DNAJC17, IRF9, MKS1, TULP3, PIGS, KIRREL3, CUEDC2, RPL26, TMEM234, PHLDB3, SPAG8, DTX3, SLAMF7, MXRA8, MCOLN1, MAD2L2, MRPS15, B4GALT7, MUC5AC, MISP3, GPIHBP1, WRAP73, SDHAF2, XKR8, ARFIP2, MSTO1, POMT2, PRR14, AMZ2, NQO2, TEX264, MRPS7, ECSCR, CDCA3, TERT, CSKMT, CREB3, P4HTM, MRPL10, STK25, TSLIG3C, SNX21, ZNF362, NUDT17, ASNS, DPM2, HEMK1, FAM167B, CATSPERH, DENND1C, CARD9, ARFGAP1, BLVRB, KCTD2, MDK, AP5B1, PYM1, RABEP2, TLCD3B, KLHL22, SRA1, BST2, DDX41, BATF2, MZB1, RNF215, ROM1, ARL6IP4, ACAP1, MVB12A, PEMT, BSPRY, CIZ1, ZNF839, C1QA, UFD1, PTK6, RPL21, CENPB, GGT7, MORN4, ADGRL1, TMEM205, PIDD1, CUEDC1, ZDHHC1, HEXD, MUS81, NINJ1, RPL22, MVK, PLIN3, EIF1AX, EVI5L, TAF1C, HAAO, EIF3D, NDUFB1, MYG1, SRL, SPSB2, PTCH2, PGAP6, RING1, TMEM160, CREB3L4, MRPL2, ZFYVE19, ENGASE, PPP1CA, GFUS, SPRN, LMF2, TMEM120A, CIB2, ANKS3, PPM1N, EPS8L2, CDH15, SF3A2, NDUFAF3, INO80E, TINF2, ZNHIT3, DCTPP1, AP3M2, KIF1C, TEPSIN, ANAPC15, RASL10A, ST3GAL3, ZSWIM1, RIN1, MYO15B, NSUN5, FCGRT, LRSAM1, MAST3, TPBGL, STK11, RSAD1, NUPR1, PLD3, MRPS2, FXYD1, NPDC1, BCAS4, ACAP3, TMC8, CD7, PEX11G, LY86, SOWAHD, NAPRT, ATPAF2, FPGS, MRPL30, ATF5, MBLAC1, PRRG2, VPS37C, RAD52, KLHL18, RPL7A, CENPM, NIT1, TNFRSF4, ALDH3B1, SLC49A3, ZNF282, UBE2J2, SNRPC, RASSF7, GPS2, TOR4A, UROC1, PFKL, CUTA, HDGFL2, HDHD3, IKBKE, PHKG2, ZNF668, ATXN7L2, TBKBP1, ACOT8, GBGT1, XRCC3, LENG1, ADA, ZNF296, ARRB2, LCAT, CLTB, NDUFB7, ABHD8, CAPG, AHNAK2, ABHD17A, B3GNT3, BLVRA, AUP1, GNL1, DTX2, STOML2, RRAS, MZT2B, BAIAP3, PFDN6, LGR6, ZNF316, BCAM, RAPSN, COQ9, SIRT3
Column: 12864_2025_11956_MOESM11_ESM.xlsx-Day14-AdultsxCalves-up-List_of_upregulated_and_downregulated_differentially_expressed_genes_conserved_across_adult_elk_and_calves_for_all_timepoints

Paper: PMC12392485 (part 2 of 2)
